Source: Rummagene, which extracts columns of genes from supplementary tables. Genes are given as human symbols even where the study used another organism, and not in the table's order.

Genes (11): CARD11, AKR1B1, ALDH1A2, HSPB6, EGR1, MT1A, CDK6, PHGDH, CTLA4, LDLR, CYP1B1
Column: Table1.DOCX-0-Name_of_Genes

Paper: PMC11439827
